Paper: PMC10248566
Gene lists read by software from the paper's tables and supplementary files (Rummagene). Names were converted to human gene symbols, whatever the organism studied; row order is not kept.

Column: tcr-12-05-1145.pdf-8-Unnamed_0
Genes (18): ZC3H13, IGF2BP3, METTL14, FTO, ALKBH5, METTL3, WTAP, YTHDC2, RBM15B, HNRNPA2B1, YTHDF2, YTHDF3, YTHDC1, HNRNPC, RBM15, VIRMA, RBMX, YTHDF1

Column: tcr-12-05-1145.pdf-12-Unnamed_0
Genes (6): CD274, HAVCR2, CTLA4, LAG3, PDCD1LG2, PDCD1
